Gene lists read by software from the paper's tables and supplementary files (Rummagene). Names were converted to human gene symbols, whatever the organism studied; row order is not kept.

Genes (12): CCL1 CCL13 CCL7 CCL8 IL10 IL13 IL2 IL4 IL5 IL6 IL7 KITLG
Column: jcmm0019-2530.nxml--Cytokines
Caption: expression were compared between TCs and Fbs. Only the levels that increased at least **1**  Cytokines up-regulated in human dermal Fbs in comparison with TCsGM-CSFI-309IL-1βIL-2IL-4IL-5IL-6IL-7IL-10IL-13MCP-2MCP-3MCP-4MDCSCFSDF-1TGF-β1TGF-β3Thrombopoietin

Paper: PMC4627559
